Paper: PMC6715657 (part 1 of 2)
Source: Rummagene, which extracts columns of genes from supplementary tables. Genes are given as human symbols even where the study used another organism, and not in the table's order.

Column: 41598_2019_48979_MOESM2_ESM.xlsx-S4_ChIP_chicken_gonad-Unnamed_3
Caption: gonads, among which 755 regions overlapped between the two tissues (Fig. 1D, Supplementary Tables **S1**)  Supplementary Tables
Genes (635): AARS1, AASDH, ABHD2, ABI3, ABL1, ABLIM2, ACAP2, ACSS1, ACTL6A, ACTN1, ADAM12, ADD1, ADIPOR1, ADISSP, AFF1, AHI1, AK5, AKAP8L, AKR1B1, ALDH4A1, ALG6, ALKAL2, ALX3, AMD1, ANKHD1, ANKRD17, AP1S2, ARFGAP2, ARHGAP27, ARHGAP42, ARHGEF10L, ARID4A, ARK2C, ARL4A, ARRDC1, ARRDC3, ARRDC4, ASB2, ASB8, ATF4, ATG16L1, ATP6AP2, ATP7A, ATP8A1, ATP8B2, ATRIP, ATRX, BAZ1B, BBS12, BBS7, BCAS3, BCL6, BCOR, BIN1, BLOC1S2, BLTP1, BMF, BNIP2, BRD1, BRINP3, BRWD1, BSG, BTAF1, BUB1, BZW1, C2CD2L, CABLES2, CACNA1G, CACNA1S, CACNA2D3, CAMSAP2, CANX, CASTOR1, CASZ1, CAT, CBLB, CCAR1, CCDC82, CCDC93, CCL19, CCNG1, CCNG2, CCNJ, CD9, CDC20, CDC23, CDC40, CDC7, CDH2, CDKN1B, CDKN3, CDR2, CDV3, CENPF, CENPK, CEP152, CEP350, CEP68, CEP89, CFAP184, CFDP1, CHST11, CLC, CLN8, CLSPN, CLSTN1, CLTA, CNNM4, CNOT1, COQ7, CORO1C, CPEB2, CPED1, CREB3L1, CREB3L2, CRLS1, CSE1L, CTBP1, CTSZ, CUL2, CYP51A1, DAPK1, DCAF7, DCBLD1, DCUN1D4, DDRGK1, DDX3X, DERL3, DGCR2, DGKI, DGKZ, DIAPH3, DLG3, DLGAP2, DNAAF9, DNAJB5, DNAL4, DNM3, DOCK2, DOCK5, DOLPP1, DOP1B, DPP9, DRC3, DST, DUT, E2F1, EBF2, EDEM1, EEF1E1, EGFR, EGR1, EHBP1, EIF3F, ELAC2, ELAVL2, ELK4, ELOVL7, ENPP4, ENSA, EPB41, EPB41L5, EPHA6, EPHB2, ETAA1, ETFA, ETHE1, ETV4, ETV5, EWSR1, EXOC4, EXOC6B, FAM117A, FAM204A, FAM20B, FAM53A, FAM76A, FAN1, FANCG, FASN, FBLN7, FBXL17, FBXW4, FDFT1, FGD5, FICD, FIGNL1, FLCN, FOXG1, FOXJ2, FREM2, FRG1, FRMD1, FRMPD4, FSCN1, FZD1, GABRG3, GINS2, GLRA2, GLRX, GMCL1, GNA12, GNPNAT1, GOT1, GPR37L1, GSG1L, GSS, GTPBP6, H2AZ2, HDAC2, HDAC4, HDAC7, HEATR6, HMGB2, HMGCS1, HNRNPA0, HNRNPUL1, HOMER1, HOOK1, HSD17B11, HSP90B1, HSPA14, HSPA1A, HSPBP1, HTATSF1, HYCC1, IFT22, IFT27, IGF2, IGFN1, IKBKE, ILKAP, IMPDH2, INCENP, ING2, INTS4, IRF2BPL, IRF5, IRF8, ISL1, ITPR2, ITSN1, JAZF1, JDP2, JMJD1C, JPH2, JPT1, JUN, KAT6B, KAT7, KATNAL1, KATNB1, KBTBD8, KCNA2, KCNC2, KCNMA1, KCNT1, KCNU1, KCTD7, KDM3A, KDM4A, KDSR, KIF1B, KIF24, KIZ, KLF12, KLF6, KLF9, KLHL33, KPNA4, L3MBTL3, LACC1, LAMC1, LAPTM4A, LCA5, LEPROT, LIMK1, LIMK2, LMBR1L, LMCD1, LMF1, LMLN, LMTK2, LRCH2, LRPPRC, LRRC28, LRRC56, LRRFIP1, LTC4S, LTV1, LUC7L2, LYSMD4, MACROH2A2, MAEA, MAK16, MAML1, MAML2, MAN1C1, MAP3K9, MAPK9, MARCKSL1, MASTL, MAT1A, MBOAT1, MBOAT2, MCL1, MCM3, MCM5, MDK, MEIS2, MEST, METTL13, METTL16, METTL27, MFAP5, MICU1, MIER2, MKI67, MLEC, MLH1, MMAA, MPC1, MPHOSPH8, MPV17, MRPL1, MRPL55, MST1, MSX2, MTF2, MTMR9, MVB12A, MVP, MXD1, MXD4, MXRA7, MYL12A, MYLIP, MYOM2, NAA38, NABP1, NADK2, NAIF1, NAMPT, NARS2, NDEL1, NDUFAF2, NECTIN3, NEDD4, NEFH, NEK7, NFYC, NIPAL3, NKD1, NKX6-3, NLK, NME6, NOL6, NONO, NRBP1, NRBP2, NRXN1, NRXN3, NSMF, NTM, NUCKS1, NUDCD2, NUDT16L1, NUDT7, NUDT9, NUMB, NUP93, NXNL2, OAT, OCIAD1, ODC1, OGDH, OGFR, ONECUT2, ONECUT3, ORC6, OSBPL10, OSBPL9, OTUD4, OVCA2, OXSR1, P4HB, PACRG, PACSIN2, PAN2, PANX3, PAPOLA, PCDH17, PCDHGC3, PCF11, PCNX2, PDGFB, PDIA3, PDIA6, PDP1, PDXDC1, PDXP, PEF1, PELI2, PFDN4, PGAP2, PGF, PGK1, PHRF1, PI4K2A, PIGG, PIK3R3, PIP4K2B, PLEKHF2, PLIN5, PNOC, PNPT1, POLN, POLR2L, POR, PPARD, PPM1B, PPP1R3B, PPP2R5A, PPP6R3, PRDM10, PRKAG2, PRKAR1B, PRKCZ, PRKG1, PRKN, PRPF40A, PRPF8, PRPS1, PSAT1, PSEN2, PSMB2, PTCH1, PTPRM, PUM3, QTGAL, RAB24, RAB28, RAB31, RAB8A, RAD18, RAD9A, RAI14, RAP2A, RARB, RASAL2, RBL2, RBM15, RBMS1, RBX1, RECQL, RFK, RFWD3, RGMA, RGS18, RHPN1, RIC8B, RIMS3, RNASEH2B, RND2, RNF121, RNF139, ROGDI, RORB, RPF2, RPN2, RPS15A, RPS6KA5, RRM2, RTN4, RTTN, RUFY1, RUNX3, SARNP, SCAMP2, SEC14L5, SEC24C, SEL1L, SELENOS, SERINC3, SESN2, SETD1B, SFPQ, SFXN5, SHC3, SHMT1, SIM1, SIPA1L2, SIRT2, SIRT6, SKI, SLBP, SLC12A8, SLC19A2, SLC28A3, SLC30A5, SLC36A4, SLC71A1, SLC7A5, SMAD2, SMAD6, SMARCB1, SMC3, SMC5, SMIM15, SOD1, SP4, SPAG1, SPATA7, SPATS2, SPRYD3, SPTLC2, SQLE, SRGAP2, SRI, SRP9, SRPK2, SS18, SSBP3, SSRP1, STARD4, STAT1, STAU2, STK3, STK38L, STK40, STMN3, STRADA, SUCO, SUGP2, SUGT1, SYNPO2L, SYPL2, TACC2, TAF12, TAF15, TAF4, TAF6L, TAF8, TARDBP, TASP1, TBC1D22A, TBC1D22B, TBCE, TCF4, TCHP, TELO2, TENM2, TENT5B, TESC, TESK2, THAP7, THOC2, THYN1, TIE1, TLE1, TLE3, TLE4, TMEFF2, TMEM126A, TMEM161A, TMEM9, TMEM94, TMX2, TNIP1, TNRC6B, TOB2, TOM1, TPBG, TPCN1, TPM1, TPP2, TRAF7, TRAPPC8, TRIQK, TRMT11, TRPC5, TSLIG3A, TTK, TUBB4B, TXN2, TXNRD3, U2AF1, UBE2H, UBE2I, UBR2, UBXN11, UBXN4, UCHL3, UGGT1, ULK1, UNC13B, UNC5C, UPF1, USP43, USP6NL, UTS2B, VCP, VIL1, VOPP1, VPS26B, WASL, WDCP, WDR83OS, WNT3A, WWP1, XBP1, XPO1, YBX1, YBX3, YIPF4, YJU2, YME1L1, YPEL2, YPEL5, YY1, ZBBX, ZBTB47, ZC3H14, ZCCHC24, ZFAND2B, ZFAND4, ZFAND6, ZIC1, ZMIZ1, ZMYND11, ZNF592, ZNF608, ZNF668, ZNF692, ZNRF2

Column: 41598_2019_48979_MOESM2_ESM.xlsx-S7_RNAseq_chicken_limb-Unnamed_1
Caption: gonads, among which 755 regions overlapped between the two tissues (Fig. 1D, Supplementary Tables **S1**)  Supplementary Tables
Genes (949): AADAT, ABCB6, ABCC3, ACADSB, ACAN, ACBD6, ACCS, ACP6, ACSF2, ACVRL1, ADAMTS1, ADAMTS17, ADAMTS3, ADAMTSL1, ADAMTSL2, ADAT1, ADCK1, ADGRG2, ADGRG6, ADGRL2, AFMID, AHCY, AIMP1, AKR1B1, AKR1B10, AKR1D1, ALDH1A3, ALDH7A1, ALKBH2, ALLC, ALYREF, ANGPTL2, ANKRD13D, ANKRD40, ANKRD54, ANTXR1, ANXA11, ANXA4, ANXA5, ANXA8, APBA3, APCDD1L, APPL2, APRT, AQP1, AQP3, ARFIP1, ARHGAP20, ARHGAP27, ARHGEF16, ARHGEF28, ARK2N, ARPC4, ARSD, ARSH, ARSJ, AS3MT, ASAP1, ATF3, ATIC, ATOX1, ATP10A, ATP10D, ATP13A2, ATP5F1D, ATP8B1, ATRAID, ATRIP, AVEN, B3GLCT, BATF3, BCAP31, BCDIN3D, BCL11B, BCL6, BCL9, BCL9L, BICD2, BIRC5, BMP2, BMP3, BMP4, BMP7, BMP8B, BNC2, BOC, BRD2, BRD4, BTBD19, BTF3, C19orf25, C1D, C1QL1, C1S, C2CD2L, C2CD5, C8orf34, CACNA1G, CALHM5, CALML3, CALN1, CALR, CAMK1D, CAMK2D, CANX, CAP1, CARD10, CARD19, CARHSP1, CASP6, CAST, CASTOR1, CBX3, CCDC102A, CCDC125, CCDC167, CCDC3, CCDC80, CCDC85A, CCKBR, CCN1, CD44, CD81, CD99, CDC7, CDCA7, CDCP1, CDH11, CDHR4, CDK5, CDON, CDYL, CEP68, CFD, CHGB, CHKA, CHODL, CHRD, CHRDL2, CHST9, CHUK, CHURC1, CKAP4, CLK2, CLN6, CNKSR2, CNKSR3, CNMD, CNNM1, CNNM4, CNOT9, COL11A1, COL13A1, COL15A1, COL16A1, COL17A1, COL22A1, COL27A1, COL2A1, COL5A2, COL9A1, COL9A2, COL9A3, COMMD1, COMMD3, COMMD4, COMTD1, CPA6, CPAMD8, CPQ, CRABP2, CREB3L2, CREB5, CRISPLD1, CRLF1, CROT, CRTAC1, CRTAP, CRTC1, CRYBG2, CSGALNACT1, CSK, CSPG4, CTDSPL, CTHRC1, CTSK, CYB5R5, CYBA, CYP26B1, CYP2J2, CYP2R1, CYTL1, DACT1, DCAF4, DCAF7, DDX25, DDX50, DEF6, DEPDC1, DGUOK, DHDH, DHODH, DHRS3, DHX58, DISP1, DKC1, DKK2, DLG1, DLX3, DLX5, DMRT2, DNAJB11, DNAJC1, DNAJC17, DNM1, DOCK8, DONSON, DPM2, DRD3, DRD5, DSP, DTD2, DUSP11, DUSP6, DUSP7, EBF1, ECE1, EEF1B2, EEF1D, EEF1E1, EFEMP1, EFHD2, EGFR, EIF2AK3, EIF3K, EIF4E3, ELK3, ELMOD3, ELOA, EMC4, EMC8, EMID1, EMILIN3, EMP1, EMP2, ENPP2, ENPP6, EPDR1, EPGN, EPYC, ERAP1, ERG, ERH, ERO1A, ESD, ETV1, ETV5, EVA1A, EVC, EVX2, EXOSC1, EXOSC5, EYA4, F2RL3, F3, F8A3, FADD, FAM221A, FAM76A, FANCE, FANCF, FARP1, FBLIM1, FBLN1, FBLN2, FBN2, FBN3, FEN1, FERMT2, FGF10, FGFBP2, FGFR1, FGFRL1, FHL1, FHL3, FIBIN, FIRRM, FKBP10, FKBP7, FKBP9, FLAD1, FNBP4, FNDC3B, FOS, FOXK1, FOXO1, FRMD6, FRZB, FSAF1, FSTL1, FSTL4, FYB2, FZD10, FZD2, G0S2, GADD45B, GARRE1, GAS2, GCAT, GDF2, GDF5, GINS1, GINS4, GLB1, GLI2, GLI3, GLO1, GLT1D1, GMEB1, GMPPB, GPC3, GPC5, GPN2, GPR156, GPR157, GPX7, GPX8, GRAMD2B, GRIN3B, GRPR, GSC, GXYLT1, GXYLT2, GYG2, H3-5, HABP4, HAPLN1, HDAC3, HDDC3, HELB, HEMK2, HEXB, HHEX, HIC1, HIC2, HINT2, HIP1R, HMGA2, HMGB1, HNRNPD, HNRNPR, HOXA4, HOXC10, HOXC11, HOXD11, HOXD12, HOXD13, HOXD8, HPSE2, HSD17B11, HSD17B7, HSPA5, HTRA3, HUS1, HYAL3, HYI, ID1, ID2, ID3, IDH2, IDNK, IFFO1, IFT46, IGF2BP2, IGFBP2, IGFBP4, IL13RA2, IL16, IL17RC, IL17RD, IL18, IL23R, IL2RG, IMPA2, INTS7, IRF2BP2, IRF4, IRF6, ISM1, ITGA8, ITIH6, JDP2, JPH2, JTB, JUN, KANK4, KCNA3, KCNA4, KCNC4, KCNK1, KCNK4, KCNMB4, KCNQ1, KCNQ5, KCTD12, KCTD15, KDELR2, KDF1, KIAA1210, KIAA1614, KIF16B, KIF26B, KLF2, KLF4, KLHDC1, KLHDC4, KLHL23, KPNA6, LAMA3, LAMA4, LAMB4, LAMTOR1, LAMTOR2, LAPTM4A, LDB2, LDHD, LDLRAP1, LEMD2, LGALS1, LGALS3, LGR5, LHX2, LHX9, LIMS1, LLPH, LMO7, LMX1B, LNPK, LOXL4, LPAR1, LPAR2, LPCAT2, LPL, LRAT, LRIG3, LRP1B, LRRC3B, LRRC71, LRSAM1, LSM4, LTBP1, LUM, LYPD6B, MAB21L2, MAFB, MALSU1, MAP1LC3C, MAP3K5, MATN1, MATN3, MATN4, MBNL2, MBNL3, MCTP2, MCUB, MDFI, MECOM, MEOX2, MERTK, MFAP2, MGP, MICAL1, MICOS10, MICU1, MIF4GD, MINDY4, MIX23, MKX, MMP17, MMP2, MND1, MNX1, MOB3A, MOB3C, MON2, MORC2, MORN4, MOSPD2, MPHOSPH6, MPRIP, MPV17, MPZL3, MRM1, MRPL1, MRPL17, MRPL2, MRPL24, MRPL35, MRPL51, MRPS11, MRPS12, MSX1, MSX2, MT-ND6, MTAP, MTBP, MUTYH, MVD, MXD3, MYADML2, MYLIP, MYO1B, MYO1F, MYOF, NAA38, NBL1, NCAPH2, NDNF, NDUFA8, NDUFB10, NDUFB8, NDUFS8, NEDD9, NEK6, NET1, NFATC1, NFIA, NFKB2, NFKBIA, NFYB, NHP2, NLE1, NMBR, NME2, NOAZFP, NOB1, NOG, NOXRED1, NPB, NPHP3, NPM1, NPR2, NPTX2, NR2C1, NRIP3, NRK, NSA2, NSMCE3, NT5DC1, NUMA1, OGFOD2, OLFML3, OPRM1, OSBP, OSR1, OSR2, OSTF1, OTOA, P3H4, P4HA3, P4HTM, PAF1, PAPSS1, PAPSS2, PARM1, PARS2, PATJ, PATL2, PAX9, PBK, PCBD2, PCCB, PCDH18, PCGF2, PCSK5, PCYT2, PDCD2L, PDE3B, PDGFA, PDGFC, PDGFD, PDGFRA, PDIA3, PDIA5, PDLIM4, PDPR, PEF1, PERP, PFDN2, PGGHG, PHACTR2, PHF10, PHLDA2, PHOSPHO1, PIEZO2, PITX1, PLAC9, PLCG1, PLEKHG5, PLEKHS1, PLIN5, PLPP7, PLSCR1, PMVK, PODN, POGLUT2, POGLUT3, POLR1F, POLR2D, PPIB, PPIL1, PPP1R17, PPP1R3E, PPP3CA, PRDM16, PRICKLE1, PRICKLE2, PRKAG1, PRKCH, PRKD1, PRKRIP1, PROK2, PROM2, PRPF19, PRRX1, PRRX2, PSMB3, PSMC3IP, PSMD10, PTBP1, PTGFR, PTGR3, PTH1R, PTPN13, PTRH2, PTX3, PYGO1, QPCT, R3HCC1L, RAB20, RAB28, RAB33A, RAB34, RAC2, RAD23B, RAD51, RAD51D, RAE1, RARB, RASL10B, RASL11B, RASSF8, RBFOX2, RBM15, RBM33, RBX1, RCC2, RDH10, RDM1, RECK, RFC5, RFTN2, RFWD3, RIPK4, RMDN1, RNF122, RNF215, RNF220, RNPS1, ROPN1L, ROR2, RPL10A, RPL10L, RPL12, RPL13, RPL14, RPL15, RPL17, RPL18A, RPL19, RPL21, RPL22, RPL22L1, RPL23, RPL23A, RPL24, RPL26L1, RPL27, RPL27A, RPL30, RPL31, RPL32, RPL34, RPL35, RPL35A, RPL36, RPL37, RPL37A, RPL38, RPL39, RPL5, RPL6, RPL7A, RPL8, RPL9, RPLP0, RPLP1, RPLP2, RPS10, RPS11, RPS12, RPS13, RPS14, RPS15, RPS15A, RPS16, RPS17, RPS2, RPS20, RPS21, RPS23, RPS24, RPS25, RPS26, RPS27A, RPS28, RPS29, RPS3, RPS3A, RPS4X, RPS6, RPS6KB2, RPS7, RPS8, RTEL1, RUNX2, RYBP, S100A11, S100A16, SACK1B, SALL1, SAMD11, SBSPON, SCARA3, SCARA5, SCARF2, SCEL, SCIN, SCRN2, SCUBE2, SDC1, SDC3, SDHC, SDK1, SEC61B, SEC61G, SELENOM, SEMA3D, SEPHS1, SERINC2, SERPINA12, SERPINB2, SERPINF1, SERPINH1, SETBP1, SFRP2, SFT2D1, SGK3, SHISAL2A, SHOX, SHOX2, SHROOM4, SIAH2, SIRT2, SIVA1, SIX1, SKA2, SLC10A7, SLC12A7, SLC12A8, SLC26A7, SLC30A6, SLC35D1, SLC38A1, SLC39A14, SLC6A14, SLIT3, SLITRK6, SMAD3, SMAD6, SMAD9, SMARCA2, SMARCAD1, SMPD2, SNAI1, SNAI2, SNED1, SNRNP27, SNRPD1, SNRPE, SNRPF, SNRPG, SNTB2, SNX20, SNX33, SOCS5, SOSTDC1, SOX9, SPON2, SPSB1, SPTSSB, SRD5A2, SRGAP2, SRP14, SRSF5, SSBP1, ST6GALNAC4, ST6GALNAC6, STIM2, STK16, STK17A, STK35, STK36, STRIP2, SUCO, SULF1, SULT1B1, SUPT4H1, SUSD5, SVIL, SYDE2, SYNJ2, SYPL2, SYTL4, TAB1, TADA1, TAF11, TAF12, TANC1, TARBP1, TBX15, TBX18, TBX3, TBX4, TBX5, TCEA3, TCERG1L, TCF12, TCF15, TCF7L2, TCN2, TEDC2, TERF1, TERT, TEX264, TFAP2A, TFAP2C, TGFBI, TGFBR3, THADA, THBS1, THBS4, THEM5, THSD4, TIMCC, TIMM13, TIMM22, TIMM50, TIMP3, TIPARP, TLCD1, TLCD2, TMA16, TMBIM1, TMC6, TMED4, TMEM119, TMEM130, TMEM131L, TMEM132C, TMEM14A, TMEM164, TMEM215, TMEM26, TMEM45A, TMTC1, TMTC2, TNFAIP8, TNFRSF19, TNFRSF1A, TNNC2, TNNI2, TNNT3, TNPO3, TNS3, TOM1L1, TOMM20, TP53RK, TPI1, TRABD2B, TRAM2, TRIM29, TRPS1, TRPV4, TSC22D1, TSHZ1, TST, TTC31, TUBAL3, TWIST1, TWIST2, TWSG1, TXNL4A, TYSND1, UBA7, UPF2, USP18, USP46, UST, UTP3, VEGFD, VOPP1, VPS13B, VPS37B, VSTM4, WIF1, WNK4, WNT4, WNT5A, WNT6, WWP2, XKR8, ZC3H12A, ZCCHC24, ZDHHC13, ZDHHC16, ZFAND2B, ZFHX3, ZFHX4, ZHX3, ZNF385B, ZNF395, ZNF503, ZNF512B, ZNF521, ZNF592, ZNF593, ZNF821, ZP1

Column: 41598_2019_48979_MOESM2_ESM.xlsx-S8_RNAseq_chicken_gonad-Unnamed_1
Caption: gonads, among which 755 regions overlapped between the two tissues (Fig. 1D, Supplementary Tables **S1**)  Supplementary Tables
Genes (1842): AAAS, AACS, AADAT, ABCC1, ABCC10, ABCC9, ABCD4, ABCF3, ABHD11, ABHD6, ABL2, ABLIM1, ACAA2, ACAT2, ACKR1, ACKR4, ACOT11, ACOT8, ACSF2, ACSF3, ACSS3, ACTG2, ACVRL1, ACY1, ADA2, ADAD1, ADAMTS1, ADAMTS12, ADAMTS19, ADAMTS3, ADAT1, ADCY6, ADHFE1, ADIPOR2, ADM, ADRA2B, AEN, AFAP1L1, AFMID, AGAP1, AGGF1, AGPAT4, AGTRAP, AGXT2, AIF1L, AIP, AKR1B1, ALDH1A2, ALDH3B1, ALDH7A1, ALG13, ALG8, ALKBH2, AMACR, AMBRA1, AMD1, AMDHD1, AMH, AMIGO2, AMN1, ANAPC15, ANGPT4, ANKLE1, ANKRD1, ANKRD13D, ANKRD40, ANKRD52, ANO1, ANO6, ANTKMT, AOPEP, AP1S3, AP3B1, AP4B1, APBA3, APBB1, APCDD1L, APEH, APH1A, APLNR, APLP2, APOA1, APRT, APTX, AR, ARAP3, ARB2A, AREL1, ARFIP1, ARFIP2, ARFRP1, ARHGAP15, ARHGAP22, ARHGAP25, ARHGAP27, ARHGAP44, ARHGAP45, ARHGAP8, ARHGEF26, ARHGEF3, ARID3B, ARIH2, ARK2C, ARL1, ARL10, ARL6IP1, ARNT, ARPC4, ARPC5L, ARRDC1, ARRDC4, ARSB, AS3MT, ASCC1, ASCL2, ASTN2, ATE1, ATG10, ATL2, ATOSB, ATOX1, ATP13A1, ATP1A1, ATP1B4, ATP23, ATP2B1, ATP2B4, ATP5F1A, ATP5F1D, ATP5MC2, ATP5MC3, ATP5ME, ATP5MK, ATP5PD, ATP6V0B, ATP6V0E1, ATP6V1G1, ATP8A1, ATPAF2, ATRAID, ATRIP, AUP1, AURKA, AURKAIP1, B2M, BACE2, BAG3, BAIAP2, BAMBI, BCAP31, BCAR1, BCAS2, BCDIN3D, BCHE, BCL9, BCL9L, BCS1L, BET1, BICRA, BIRC5, BLNK, BLOC1S6, BLTP2, BMPR2, BPI, BRIX1, BSG, BTBD3, BUB3, BUD23, BYSL, C19orf25, C1QBP, C1QL1, C1QTNF1, C1QTNF12, C1orf53, C2, C5orf34, C5orf63, C6orf52, C7, C7orf25, CACNA2D1, CACNB2, CACNG3, CADM1, CADM2, CALCOCO2, CALR, CALR3, CAMK4, CANT1, CAP1, CAPN1, CAPN5, CAPN6, CAPRIN2, CAPZB, CARMIL1, CASP1, CASP7, CASP8, CAST, CASTOR1, CBR4, CBX4, CBX5, CCBE1, CCDC102A, CCDC12, CCDC125, CCDC134, CCDC137, CCDC15, CCDC170, CCDC33, CCDC61, CCDC71L, CCDC77, CCDC86, CCNA1, CCNB2, CCND3, CCNH, CCNT1, CCNYL1, CD151, CD36, CD81, CD82, CDA, CDC23, CDC6, CDC7, CDCA3, CDCA8, CDH18, CDH2, CDH3, CDH6, CDK19, CDK2, CDK5, CDK5RAP3, CDK7, CDKL1, CDS2, CDT1, CDYL, CENPH, CENPK, CENPO, CEP120, CEP131, CEP44, CEP63, CEPT1, CERS4, CERS5, CETN3, CFAP52, CFC1B, CFD, CHCHD2, CHD1, CHDH, CHEK1, CHEK2, CHKA, CHLSN, CHMP1A, CHMP6, CHPF2, CHRM4, CHRNA4, CHST12, CHST15, CHSY3, CHTF18, CHTF8, CHURC1, CIAO3, CIB1, CIDEC, CISD2, CISD3, CITED2, CKLF, CKS1B, CLBA1, CLCN7, CLDN1, CLDN11, CLDND1, CLIC2, CLK1, CLK2, CLK3, CLK4, CLSPN, CLTA, CLUH, CMKLR2, CMPK2, CMTM7, CNBP, CNNM1, CNNM4, CNPY3, CNTN6, COG2, COL18A1, COL24A1, COL4A5, COL4A6, COL6A3, COLEC10, COLEC11, COLGALT1, COMMD10, COMMD4, COMMD7, COPS7A, COQ4, COQ7, COX17, COX6A1, COX7A2, COX7C, CP, CPD, CPEB1, CPNE7, CPNE8, CPS1, CPZ, CR1L, CRADD, CRB1, CREB3, CRELD1, CRELD2, CRHBP, CRTAC1, CS, CSK, CSMD2, CSTB, CSTF2, CTBS, CTDSPL, CTSA, CTSB, CTSV, CTSZ, CUX1, CUX2, CWC15, CXXC5, CYB561A3, CYB5R2, CYBA, CYBB, CYBRD1, CYP11A1, CYP17A1, CYP21A2, CYP26A1, CYP26B1, CYP26C1, CYP27A1, CYP39A1, CYP3A4, CYP46A1, CYSLTR1, CYTH1, DAB2, DAD1, DAG1, DAPK3, DAZL, DCAF12, DCAF4, DCAF7, DCP2, DCTD, DCTN1, DCTN3, DCTN6, DDB2, DDO, DDOST, DDX11, DDX17, DDX41, DDX42, DDX43, DDX49, DDX6, DEDD, DEF8, DENND5B, DEPDC7, DEPTOR, DERA, DERL3, DGKG, DGKQ, DGKZ, DHCR24, DHFR, DHODH, DHRS11, DHRS7, DHX36, DHX37, DIMT1, DISP3, DKK1, DLD, DMRT3, DMRTB1, DNAAF4, DNAJB11, DNAJB9, DNAJC25, DNAJC5, DND1, DOHH, DOK5, DPH2, DPM2, DPP10, DPP7, DPP9, DPY19L1, DPY30, DSCC1, DSP, DTL, DTX3L, DTYMK, DUSP11, DUSP19, DUSP23, DUSP3, DUT, DVL3, DYM, DYNLT3, DZIP1L, EAF2, ECE1, ECH1, ECHDC3, ECHS1, ECI1, ECPAS, ECSCR, EDAR, EDF1, EDN1, EDN3, EED, EFHC2, EFHD1, EGFL7, EGFLAM, EGLN3, EHD3, EI24, EIF2B4, EIF5A2, ELK3, ELL2, ELMO3, ELMOD3, ELOVL5, ELOVL7, ELP1, EMC3, EMC4, EMC7, EMC8, EMCN, EMILIN2, EMX2, ENG, ENGASE, ENKD1, ENO1, ENPEP, ENPP4, ENSA, ENTPD7, ENTR1, ENTREP1, EPN3, ERAP1, ERBB2, ERCC5, ERG28, ERH, ERI2, ERICH1, ERMP1, ERO1A, ERP29, ESAM, ESPL1, ESPN, ETFBKMT, ETHE1, ETS1, EXOC3L1, EXOSC1, EXOSC5, EXTL3, F2RL2, F8A3, FAAH, FAAH2, FABP3, FAM110D, FAM117A, FAM169A, FAM174A, FAM178B, FAM3B, FAM76A, FANCC, FANCE, FANCG, FARSA, FAS, FAT2, FBF1, FBN2, FBXO25, FBXO4, FBXW8, FCSK, FDFT1, FDXACB1, FER1L5, FERMT1, FGD5, FITM2, FKBP14, FKBP4, FKBP8, FLAD1, FMNL1, FNBP4, FNTA, FOXG1, FOXN2, FOXRED1, FREM1, FREM3, FRMD3, FRS3, FRZB, FSHR, FTH1, FUCA1, FUNDC1, FXN, FYB1, FZD4, G6PC3, GAA, GABRA4, GALC, GALNS, GALNT10, GALT, GATA4, GBA2, GCAT, GCHFR, GCNT2, GDPD2, GDPD5, GEM, GEMIN2, GFER, GFM2, GFRA4, GGA3, GHDC, GHR, GINS1, GIPC3, GIT1, GJB6, GJC2, GLDN, GLIS3, GLMP, GM2A, GMEB2, GMNN, GMPPB, GNA12, GNB1L, GNE, GNG11, GNG12, GNG5, GNL1, GNS, GOLGB1, GOLPH3, GOT2, GP1BB, GPAT2, GPATCH2L, GPATCH4, GPATCH8, GPC6, GPN2, GPR139, GPR149, GPR157, GPR39, GPSM1, GPX3, GPX8, GRAMD1C, GRAMD2B, GRAP, GRB14, GRIA2, GRIK4, GRIN2C, GRIN3A, GRIP2, GRK2, GRTP1, GSS, GTF2I, GTF3C5, GUCY1A2, H2AX, H2AZ1, H2AZ2, HABP4, HADHB, HAGHL, HAPLN3, HAUS1, HAUS6, HDDC3, HDHD2, HELB, HELLS, HEMGN, HGF, HHIPL1, HIBADH, HIGD2A, HINT2, HMBS, HMG20B, HMGCLL1, HMGN1, HORMAD1, HOXA4, HOXB2, HOXB3, HOXB6, HOXC6, HOXC9, HPCAL4, HPS1, HPS4, HPSE2, HPX, HROB, HSD17B1, HSD17B11, HSD17B4, HSD3B2, HSDL2, HSF2BP, HSP90B1, HSPA5, HSPB2, HSPBP1, HSPE1, HTR1B, HTRA2, HYAL3, IDH2, IDH3G, IDNK, IFFO1, IFI35, IFNLR1, IFT52, IFTAP, IGF2, IGF2BP2, IGFBP5, IGFBP7, IKBIP, IL13RA2, IL1R1, IL1RAPL2, IL20RA, IL22RA1, IL33R, IL36R, IL6ST, IL9, IMP4, ING2, INHA, INHBB, INPP5B, INPP5D, INPP5J, INSRR, IPO11, IRAK4, ISM1, ISOC1, ITFG2, ITGA1, ITGA2, ITGA4, ITM2A, ITM2B, ITPR3, ITPRID2, JMJD8, JTB, KANK1, KANK4, KANSL2, KAT2B, KBTBD4, KCNE4, KCNG2, KCNG4, KCNJ8, KCNK12, KCNQ1, KCNT1, KCNV1, KCTD9, KDELR3, KDM6A, KDR, KGD4, KIAA0040, KIAA1614, KIAA1755, KIAA1958, KIF13B, KIF18B, KIF1B, KIFC1, KIT, KLHDC1, KPNA2, KPNA6, KRT8, KRTCAP3, KTN1, KYAT1, LAMA1, LAMA5, LAMB1, LAMB2, LAMC1, LAMC3, LAMTOR5, LANCL1, LAPTM4A, LARGE2, LARP1B, LBH, LDHD, LDLRAP1, LHCGR, LHFPL5, LHX9, LIFR, LIG1, LIMD2, LIMK1, LIPG, LLPH, LMAN1, LMAN2, LMAN2L, LMBR1L, LMF1, LMF2, LMNA, LMO2, LMO7, LNPK, LOXL3, LOXL4, LPAR1, LPAR2, LPCAT2, LPCAT3, LRP3, LRP4, LRR1, LRRN4, LRRTM4, LRTM2, LSM1, LSM12, LSM6, LSM8, LSP1, LTAP1, LTBP1, LTBP2, LY6E, LYPLA2, LYPLAL1, LYRM4, LYSMD3, LZTS2, MACIR, MAD2L1, MAD2L2, MAEL, MAF, MAFG, MAGT1, MALT1, MAMDC2, MAMLD1, MAN2A1, MAN2C1, MANF, MAP1LC3C, MAP3K1, MAP3K5, MAPK12, MAPRE3, MARCKSL1, MARVELD3, MAST4, MBLAC2, MCAM, MCC, MCU, MDGA1, MDK, MECR, MED12L, MED16, MED18, MED28, MED8, MEGF10, MELK, METTL24, METTL25B, METTL8, MFGE8, MFSD12, MGAT4A, MGRN1, MGST1, MGST3, MICAL2, MID2, MIF, MIF4GD, MINDY4, MIS12, MIX23, MLF2, MLH1, MME, MMP15, MMRN2, MND1, MOB3A, MOB3C, MOCS2, MOGAT2, MORC2, MOSPD2, MOV10, MOV10L1, MPDZ, MPHOSPH8, MPND, MPP1, MPRIP, MPV17, MRM1, MRPL10, MRPL14, MRPL16, MRPL17, MRPL2, MRPL20, MRPL24, MRPL35, MRPL51, MRPL53, MRPL54, MRPL58, MRPL9, MRPS10, MRPS12, MRPS15, MRPS16, MRPS21, MRPS22, MRPS27, MRPS30, MRPS34, MRRF, MRTO4, MSC, MSLN, MT-CO2, MT-CYB, MT-ND2, MT-ND3, MT-ND4, MT-ND5, MT-ND6, MT4, MTA3, MTAP, MTERF3, MTG1, MTMR12, MTR, MTREX, MUTYH, MVB12A, MVD, MXD3, MXRA7, MXRA8, MYCL, MYCN, MYCT1, MYH7, MYH9, MYL9, MYLIP, MYO18A, MYO19, MYO5C, N4BP3, NAA20, NAA35, NAA38, NAA40, NAB1, NADK2, NAGA, NANOG, NANOS1, NANOS3, NASP, NBEAL2, NCAPH2, NCF1, NCKIPSD, NCLN, NCOA7, NDUFA1, NDUFB3, NDUFB4, NDUFB6, NDUFB8, NDUFC2, NDUFS2, NDUFS4, NDUFS5, NDUFS7, NDUFS8, NEBL, NECAP2, NEK1, NELFB, NELFE, NELL2, NEMP1, NEMP2, NEU3, NFAT5, NFKB2, NFYA, NGEF, NGFR, NHP2, NIBAN2, NID2, NIP7, NIPAL1, NKTR, NKX1-1, NME2, NMI, NOB1, NOL6, NOP56, NOP9, NOX3, NPB, NPC1, NPC2, NPHP3, NPM3, NPR2, NR0B1, NR2C1, NR2F1, NR2F2, NR5A1, NR5A2, NR6A1, NSA2, NSD1, NSDHL, NSFL1C, NT5C1A, NTHL1, NTMT1, NTRK3, NUDT13, NUDT16L1, NUDT2, NUDT5, NUDT8, NUDT9, NUMA1, NUMB, NUP188, NUP210, NUP214, NUP35, NUP37, NUP54, NUP98, NUS1, NUTF2, OAF, OAZ1, OBI1, OGDHL, OGFOD2, OIT3, OLFM3, OLFML2A, OPTC, OSBP, OSMR, OSTN, OTUB1, OTULIN, OVCA2, P2RX2, P3H2, P3H4, PAAF1, PABPC1L, PABPC4, PAF1, PAIP1, PAK1, PALD1, PAM16, PAPOLA, PARM1, PARS2, PATL2, PAWR, PBDC1, PBK, PCGF1, PCLO, PCYOX1, PCYOX1L, PCYT2, PDC, PDCD7, PDE1B, PDGFA, PDGFB, PDHA1, PDIA2, PDIA3, PDIA4, PDIA5, PDIA6, PDLIM1, PDP1, PDRG1, PDZD11, PDZD7, PEBP1, PEPD, PEX16, PFDN2, PFKL, PGAP2, PGAP3, PGBD5, PGF, PGGHG, PGK1, PGM5, PGR, PGRMC1, PHB1, PHF21A, PHF24, PHKA1, PHKG1, PHLDB1, PHPT1, PHYH, PIEZO2, PIGF, PIGG, PIGK, PIGS, PIGU, PIGW, PIK3AP1, PIK3CD, PIP5K1B, PITHD1, PITRM1, PIWIL1, PIWIL2, PJA2, PKIB, PKM, PLA2G4A, PLA2R1, PLAA, PLBD1, PLBD2, PLCD4, PLCL1, PLCL2, PLD5, PLEKHB1, PLEKHF2, PLEKHG3, PLEKHH1, PLEKHH3, PLEKHJ1, PLEKHM1, PLIN2, PLK2, PLPP1, PLPP6, PLTP, PLVAP, PLXDC2, PM20D1, PMM1, PMVK, PNLDC1, PNPLA6, PNPO, POC5, PODXL, POLE, POLG, POLH, POLQ, POLR1E, POLR2D, POLR2E, POLR2H, POLR2I, POLR2L, POLRMT, POM121, POR, PPARD, PPCS, PPDPFL, PPFIBP2, PPIA, PPIB, PPIC, PPIE, PPIH, PPM1H, PPM1J, PPP1R1B, PPP4R4, PPT1, PPWD1, PRCP, PRDX3, PRDX6, PREB, PRELP, PRKAB1, PRKAG1, PRKAR2A, PRKCH, PRKCQ, PRKRIP1, PRLR, PROCR, PROX2, PRPF19, PRPF38A, PRR11, PRRG1, PRRG3, PRTG, PRXL2C, PSAP, PSMA5, PSMB3, PSMC3IP, PSMD10, PTBP3, PTCHD3, PTGER4, PTGR1, PTGS2, PTPN14, PTPN3, PTPN7, PTPN9, PTPRC, PTPRD, PTPRK, PTPRQ, PTRH2, PTTG1IP, PURG, PUS3, PYROXD2, R3HCC1L, RAB19, RAB24, RAB30, RAB5C, RAB7A, RAB8A, RAB8B, RABL2B, RAD1, RAD23B, RAD51D, RAD9A, RAE1, RALGPS2, RAMP2, RAPGEF3, RARRES1, RARRES2, RASA1, RASA4, RASL12, RASSF8, RB1, RBM15, RBM46, RBM5, RBM6, RBMS2, RBP5, RBPMS, RBPMS2, RBX1, RCAN2, RCCD1, RCSD1, RDH12, RDH5, RDM1, REC114, REEP5, RERG, RESF1, REXO2, RFC5, RFK, RFTN2, RFWD3, RGL1, RGMB, RGP1, RGS16, RGS8, RHBDF2, RHO, RHOC, RHOG, RICTOR, RILP, RIMS1, RIOK2, RIPOR1, RMDN2, RMI1, RMI2, RMND5A, RNF121, RNF122, RNF157, RNF20, RNF213, RNF38, RNPEP, RPA1, RPAIN, RPE, RPIA, RPL10L, RPL12, RPL17, RPL19, RPL22, RPL22L1, RPL23, RPL23A, RPL26L1, RPL30, RPL31, RPL34, RPL35, RPL35A, RPL36, RPL37, RPL37A, RPL38, RPL39, RPLP2, RPN1, RPN2, RPP30, RPP40, RPS15, RPS15A, RPS17, RPS21, RPS23, RPS25, RPS26, RPS28, RPS29, RPS6, RPS6KA6, RPS6KB2, RPUSD1, RPUSD4, RRAD, RRAS2, RRP15, RRP36, RRP9, RUBCN, RXFP2, S100A10, SACK1H, SAFB2, SALL1, SAMHD1, SAP18, SAYSD1, SC5D, SCAMP2, SCARA5, SCARF1, SCEL, SCN4B, SCNN1A, SCO1, SCRN2, SDE2, SDF2, SDF2L1, SDF4, SDHC, SDR42E1, SDR9C7, SEC11A, SEC11C, SEC16B, SEC61B, SECISBP2, SELENOF, SELENOK, SELENOO, SEMA4B, SEMA5A, SEMA7A, SERF1A, SERHL2, SERINC2, SERINC3, SERINC5, SERPINB6, SERPINE2, SERPING1, SERPINI1, SF3A2, SFRP5, SFT2D1, SFXN2, SFXN5, SGK2, SGPL1, SGPP2, SGSH, SGTB, SH2D3C, SH2D4A, SH3BGRL3, SH3GL3, SHANK2, SHC1, SHPK, SIDT2, SIGMAR1, SIL1, SIMC1, SIN3A, SIRPA, SIRT2, SIVA1, SKA2, SKIC2, SKIC3, SKP2, SLBP, SLC10A7, SLC12A4, SLC12A7, SLC12A9, SLC13A5, SLC15A2, SLC16A10, SLC16A7, SLC1A1, SLC25A21, SLC25A48, SLC26A11, SLC26A7, SLC2A12, SLC30A5, SLC35F2, SLC35F6, SLC37A2, SLC38A11, SLC38A12, SLC38A9, SLC39A14, SLC39A9, SLC45A3, SLC48A1, SLC49A3, SLC51B, SLC5A3, SLC6A15, SLC6A2, SLC7A11, SLC7A3, SLC9A1, SLCO1A2, SLCO2A1, SLF1, SLITRK3, SMAD2, SMARCA4, SMARCD3, SMC2, SMPD1, SMPD2, SNAI1, SNAI2, SNCA, SNRNP27, SNRPC, SNRPD1, SNRPE, SNRPF, SNTA1, SNTB2, SNU13, SNX1, SNX14, SNX2, SNX22, SNX24, SNX25, SNX3, SNX5, SNX9, SOAT1, SOCS1, SOD1, SOD2, SORCS3, SORL1, SOX18, SPAG16, SPARC, SPATA20, SPATA2L, SPECC1, SPEF2, SPHK1, SPINT1, SPRYD3, SPTLC1, SRC, SRD5A3, SRGAP1, SRM, SRMS, SRPRB, SRSF5, SRSF7, SSBP1, SSR2, SSR3, SSRP1, ST14, ST3GAL3, ST3GAL6, ST6GALNAC2, ST6GALNAC4, STARD3, STK11IP, STK16, STK31, STOML2, STRA6, STRBP, STRIP2, STT3A, STXBP6, STYK1, SUCLG2, SUCO, SUDS3, SUFU, SUGP1, SULT1B1, SUMF2, SUMO3, SUPT4H1, SUPT5H, SURF1, SVOPL, SYNC, SYNDIG1L, SYNGR2, SYNJ2, SYPL2, SYS1, SYT17, SYTL4, SYVN1, SZT2, TAB1, TACC3, TAF1C, TAFA3, TANC1, TAP2, TAPBP, TAPBPL, TARS1, TARS2, TAX1BP3, TBC1D13, TBC1D2, TBC1D25, TBCA, TBL2, TBXA2R, TCF21, TCIRG1, TDP2, TDRD12, TDRD7, TDRD9, TDRKH, TEAD4, TEC, TEDC1, TEDC2, TEK, TEKT2, TENT2, TEPSIN, TESC, TESK1, TEX10, TEX264, TFEB, TFPI, TFPI2, TGM2, THAP5, THAP9, THEM5, THNSL2, THSD7B, TICAM1, TIE1, TIGD3, TIMCC, TIMM13, TIMM22, TIMM50, TIPE1, TIPIN, TIRAP, TJP2, TLCD1, TLCD2, TLE4, TLN1, TM4SF18, TM9SF3, TMA7, TMBIM1, TMED3, TMED4, TMEM101, TMEM108, TMEM11, TMEM115, TMEM121, TMEM129, TMEM130, TMEM132D, TMEM141, TMEM144, TMEM14A, TMEM161A, TMEM164, TMEM167A, TMEM167B, TMEM185A, TMEM209, TMEM214, TMEM35B, TMEM45B, TMEM53, TMEM59, TMEM61, TMEM63A, TMEM79, TMEM80, TMEM87A, TMLHE, TMOD1, TMOD3, TMUB1, TNFAIP8, TNFRSF11B, TNFRSF1A, TNK2, TNPO1, TNPO3, TOB2, TOGARAM2, TOM1, TOMM22, TOMM34, TOP3A, TOPORS, TOR1B, TOR2A, TOR3A, TOR4A, TP53INP1, TPD52, TPI1, TPM4, TPP1, TPTE2, TRAF3IP2, TRAIP, TRANK1, TRAPPC5, TRAPPC6B, TRIM35, TRIM45, TRIM63, TRMT10B, TRPA1, TRPM3, TRUB1, TSC22D3, TSEN54, TSHZ3, TSPAN3, TSPAN6, TSTD2, TTC21B, TTC31, TTC32, TTC39A, TTI2, TTYH3, TUBA3E, TUBB6, TUBD1, TUSC1, TUT7, TWNK, TXN, TXN2, TXNDC12, TXNDC16, TXNDC17, TXNL1, TXNL4A, TYSND1, TYW2, UBE2C, UBE2G1, UBE2R2, UBE2T, UBE2W, UBQLN1, UBTD1, UCK2, UFM1, UGGT1, UHMK1, UNC5C, UNC93A, UQCR10, UQCR11, UQCRH, UQCRQ, USB1, USP18, USP36, USP43, UTP4, UTS2B, VAMP3, VAMP7, VAT1, VAV2, VCAM1, VCP, VCPKMT, VEGFA, VEGFC, VIP, VMA12, VNN1, VOPP1, VPS37D, VPS9D1, VRTN, VWA1, VWCE, WBP1L, WBP2, WDFY1, WDR36, WDR59, WDR6, WDR74, WDR81, WFS1, WNT16, WNT4, WNT6, WRN, WT1, WWC3, XK, XKR8, XPA, XRCC3, XYLT1, YARS2, YIPF3, YJEFN3, YJU2, YTHDC2, ZAR1, ZBTB10, ZBTB25, ZBTB46, ZBTB7C, ZC3HAV1, ZCCHC17, ZCCHC24, ZCCHC9, ZDHHC12, ZDHHC13, ZDHHC16, ZDHHC21, ZFAND2A, ZFAND2B, ZFAND6, ZFPM1, ZFYVE27, ZGRF1, ZMYM3, ZMYND10, ZNF142, ZNF319, ZNF385B, ZNF385D, ZNF451, ZNF462, ZNF503, ZNF511, ZNF541, ZNF593, ZNF629, ZNF706, ZNF710, ZNF740, ZNF746, ZNF76, ZNF821, ZP1, ZP3
